Paper: PMC12093678
Source: Rummagene, which extracts columns of genes from supplementary tables. Genes are given as human symbols even where the study used another organism, and not in the table's order.

Column: 44342_2025_43_MOESM5_ESM.xlsx-Sheet1-List
Genes (308): NDUFB2 RPS6KA4 DDX5 TSPO FCN1 TXNIP RBFOX2 RPL37 COX7C KLF2 HMGN1 CALM2 SRSF5 PTMA RPL10 PTPRC RPS16 ESRP1 EIF3E NACA EIF4A1 RPL29 BTG1 CUTA SMAD7 BEX3 JUND RPL27 CALM1 RPS3A CD81 RPS11 NPM1 RPL26L1 RPL34 GRID2 BEST1 SLC4A2 MYL6 TYROBP UQCRQ DHFR ADGRL3 SERPINA1 CFL1 LRP1B HNRNPA1 S100A6 GSTP1 RPS29 TMA7 COX6C LST1 SAT1 HSPA8 TEX11 PSMA7 H2AZ1 RPS5 SERF2 TMSB10 RPS19 RPS13 RPL12 DBI HYPK ARHGAP30 RPL22L1 RPS25 RPS15 RPS20 CST3 HINT1 RPL38 MT1E SRP14 KRT5 H3-3B RACK1 FAU UQCRB IL32 RPS18 RPS7 MT-ND4 RPL23A DNAJB1 RPL13A BLOC1S3 LRRC75A RPL31 RPL22 FAM107A MECOM ACTB RPL36 RPS10 MT-ND3 RPL26 H3-3A RPL28 TPT1 ARPC2 HSPB1 RPS12 YBX1 FCER1G ARMC9 GNAS RPSA DEGS2 RHEX FGFR2 MYL12B IFITM1 RPS6 RPL7 BTF3 DYNLL1 PKM RPLP0 MT-CO2 SLC25A6 RPL41 RPS27 TUBB1 RPL11 HSP90AA1 TOMM7 ITM2B ARPC3 NUDT8 UBB UBC ATP5MJ RPLP1 MT-ATP6 COASY GAPDH LIMCH1 RPL18A RPS6KB2 ANXA2 RPS26 DSCAM RPS27A ACTG1 CPNE4 LDHA ROBO2 RPL6 EIF3K ATP5PF EFCAB3 DGKI CYBA RPS17 RPL7A S100A11 MMACHC RPL35 MT-CYB PTMS FTH1 GUK1 RPL32 RPS19BP1 LHFPL3 PLEKHA4 GREM1 MT-CO1 RPL4 EEF1D ELOB RPL14 RPLP2 GABARAP TXN MGAT4C RPL35A RPS4X LGALS1 RPL17 RAC1 ATP5MC2 EIF1 RAN COXFA4 RPL36AL EEF2 OAZ1 RPS6KA1 SNX32 RPL21 MT-CO3 EEF1G RASAL2 RPL18 RPS23 GALNT15 RPS6KB1 S100A10 RPL19 RPS21 RPL10A RPL36A EDF1 MT2A RPS6KA5 RPS14 LDHB SLC25A3 FTL RPS2 CD48 TUBB POTEG DNASE1L1 MT-ND1 KRT19 CSTA GRB14 RNF128 RPL3 RPS4Y1 SH3BGRL3 NAP1L1 RPL5 RPS24 PSAP SERINC4 RPS3 CD63 PPIA RPL39 ALDOA TSPAN9 SRGN SEMA3E MZT2B HSP90AB1 PCDH11Y S100A16 EEF1B2 UQCRH UBA52 HNRNPA2B1 CHCHD2 RPS9 RPS15A SLC26A3 SH3D19 RPL8 PFDN5 CTSS RPS6KC1 RPL7L1 TMSB4X RPL23 NDUFA13 COX4I1 SEC62 MIF PFN1 TPI1 RPL15 SLC25A5 GPX4 RPL24 RPS6KA3 LRRC3B RPS27L PLEKHA7 SUMO2 PABPC1 ENO1 MT-ND5 RPS8 NME2 EEF1A1 S100A2 RPL37A HLA-G ATP5MG ATP5F1D PRDX1 CORO1A SLC35F1 EPHA6 B2M FAM25G ANKRD30BL RPL30 PTCH2 HMGB1 NOP53 RPL13 RPS28 CIRBP MT-ND2 RPL27A MYL12A SET RBFOX1 S100A4 ATP5F1E RPL9 SKP1
